Paper: PMC9258089
Gene lists read by software from the paper's tables and supplementary files (Rummagene). Names were converted to human gene symbols, whatever the organism studied; row order is not kept.

Column: 13045_2022_Article_1304.nxml--m
Caption: epigenetic regulation in tumorigenesis, providing valuable insights into the diagnostic and therapeutic applications (Table **3**)  Tumor-targeted drug therapy based on m6A methylationALKHB5METTL3FTO/ALKBH5FTOALKBH5IGF2BP1IGF2BP3IGF2BP2METTL3/WTAP
Genes (10): YTHDF3, YTHDF1, WTAP, METTL3, IGF2BP3, YTHDF2, ALKBH5, METTL14, FTO, IGF2BP1

Column: 13045_2022_Article_1304.nxml--Targeting
Genes (6): METTL3, ALKBH5, IGF2BP2, FTO, IGF2BP1, IGF2BP3
